Paper: PMC10652116
Source: Rummagene, which extracts columns of genes from supplementary tables. Genes are given as human symbols even where the study used another organism, and not in the table's order.

Column: main.nxml--Symbol
Caption: are involved in ATH. A brief description of hub proteins list is given in **Table 3**  List of ten hub proteins from the PPI networkCCL5CCR1TLR1CCR2FCGR2AIL1BCD163AIF1CXCL-1TNF
Genes (9): CCR2, FCGR2A, IL1B, AIF1, CCR1, CD163, TNF, CCL5, TLR1
